Paper: PMC9745484 (part 17 of 24)
Source: Rummagene, which extracts columns of genes from supplementary tables. Genes are given as human symbols even where the study used another organism, and not in the table's order.

Column: JCSM-13-3106-s001.xlsx-Sheet1-cluster_10
Caption: and DLK1 and inhibitors of cell cycle (CDKN1C) implicating a satellite‐like cell population (Table **S2**)  Table S2. Enrichment of snSeq clusters  Click here for additional data file
Genes (1864): AACS, AADAT, AASS, ABAT, ABCA10, ABCA9, ABCC4, ABCC5, ABHD17C, ABHD3, ACACA, ACBD3, ACOT9, ACRV1, ACSBG1, ACSL4, ACSS3, ACTA2, ACTG1, ACTN1, ACVR1, ACVR2B, ACYP2, ADAM23, ADAM9, ADAMTS19, ADAMTS20, ADAMTS3, ADAMTS5, ADAMTS6, ADAMTS9, ADARB1, ADARB2, ADCY1, ADCY2, ADCY8, ADCY9, ADD3, ADGRB3, ADGRG2, ADGRV1, ADH4, ADH5, ADIPOR2, AEBP2, AFDN, AFF1, AFF3, AGAP1, AGL, AGO1, AGPAT4, AGTPBP1, AHCYL2, AHDC1, AIF1L, AIM2, AIMP1, AKAP12, AKAP17A, AKAP19, AKAP7, AKNA, AKNAD1, AKT3, ALDH18A1, ALDH1A2, ALDH1L2, ALG13, ALK, ALPK3, AMOTL1, ANGPT2, ANGPTL1, ANK3, ANKDD1A, ANKRD36C, ANKRD6, ANKS1A, ANKS1B, ANLN, ANO5, ANOS1, ANP32A, ANP32B, ANP32E, ANTXR1, ANXA2, ANXA4, ANXA5, ANXA6, AP1S2, APBA2, APCDD1, APOBEC4, APOLD1, APP, ARCN1, ARF1, ARF4, ARFGAP1, ARFGAP3, ARHGAP11A, ARHGAP11B, ARHGAP26, ARHGAP28, ARHGAP31, ARHGAP32, ARHGAP33, ARHGAP42, ARHGEF10, ARHGEF17, ARHGEF2, ARHGEF26, ARHGEF4, ARHGEF9, ARID3B, ARID5B, ARL4A, ARL4C, ARMCX3, ARNT2, ARSJ, ARVCF, ASAP1, ASAP2, ASAP3, ASB18, ASCC3, ASPM, ASPN, ASRGL1, ASTN1, ASXL3, ATAD2, ATAD5, ATE1, ATF4, ATF7IP2, ATG7, ATOSA, ATP10B, ATP1B1, ATP2A1, ATP2A2, ATP8B1, ATP8B2, ATRNL1, AURKB, AVIL, AXL, B2M, B3GLCT, B4GALT6, BAALC, BACH2, BAG2, BAHCC1, BAIAP2, BAIAP3, BARD1, BAZ1A, BBOF1, BBS9, BBX, BCAP29, BCAS3, BCKDHB, BCL11A, BCL2, BCOR, BDH2, BEND7, BET1, BLCAP, BLM, BMP2K, BMP7, BMPER, BMPR1B, BNC2, BOC, BRCA1, BRCA2, BRD7, BRINP3, BRIP1, BRSK2, BTBD3, BUB1, BUB1B, BZW2, C12orf75, C14orf39, C18orf54, C1orf54, C21orf58, C3orf70, C6orf118, C6orf62, CA2, CA8, CACHD1, CACNA1A, CACNA1D, CACNB2, CACNB4, CACNG4, CACNG7, CADM1, CADM2, CADPS2, CALCOCO1, CALN1, CALU, CAMK2D, CAMK4, CANX, CAPN2, CARMIL1, CBFB, CBX4, CBX5, CCBE1, CCDC102B, CCDC138, CCDC146, CCDC150, CCDC171, CCDC40, CCDC80, CCDC88C, CCN2, CCNB1, CCNB1IP1, CCND1, CCNJL, CCNL1, CCNL2, CCPG1, CCSER1, CD164, CD24, CD302, CD46, CD63, CD99, CDC14A, CDC14B, CDC25C, CDC42EP3, CDC45, CDC6, CDC7, CDCA2, CDCA4, CDCA7, CDH10, CDH11, CDH15, CDH2, CDH20, CDH23, CDH4, CDH6, CDK1, CDK14, CDK6, CDKN1C, CDON, CDR2, CDRT4, CDYL, CELF4, CELSR1, CEMIP, CEMIP2, CENPE, CENPF, CENPH, CENPI, CENPK, CENPN, CENPU, CENPV, CEP126, CEP128, CEP135, CEP152, CEP43, CEP78, CFAP210, CFAP44, CFAP91, CFAP92, CFAP95, CFL2, CFLAR, CHAF1A, CHD2, CHD3, CHD7, CHEK1, CHKA, CHL1, CHN1, CHODL, CHP1, CHRNG, CHSY1, CHTF18, CIP2A, CIT, CKAP2, CKB, CLASP2, CLBA1, CLCN5, CLEC2D, CLIC4, CLINT1, CLMN, CLSPN, CLSTN1, CLTCL1, CLYBL, CMSS1, CMTM7, CNIH3, CNKSR2, CNN2, CNN3, CNTFR, CNTN6, CNTNAP3, CNTNAP3B, COG5, COL18A1, COL21A1, COL23A1, COL25A1, COL26A1, COL4A1, COL4A6, COLGALT2, COLQ, COPA, COPB2, COPG1, COQ10B, CORO1C, CORO2B, COTL1, CPEB3, CPNE2, CPNE8, CPSF1, CPT1A, CPVL, CRB1, CRB2, CRIM1, CRISPLD1, CRLS1, CROCC, CRTC3, CRY1, CRYBG3, CRYL1, CSAD, CSE1L, CSMD1, CSRNP2, CSRNP3, CSRP2, CSTPP1, CTBP2, CTDSP2, CTHRC1, CTIF, CTNNA1, CTNNA3, CTNND2, CUEDC1, CUX1, CUX2, CXADR, CXXC4, CYP27C1, CYP7B1, CYRIB, CYTH3, CYYR1, D2HGDH, DAB2, DACH1, DACH2, DAD1, DAP, DAPK3, DARS1, DBF4, DCAF6, DCBLD2, DCC, DCLK2, DCLRE1C, DDAH1, DDB2, DDR1, DDX10, DDX11, DDX17, DDX21, DECR1, DEK, DENND2B, DENND4A, DENND5B, DEPDC1, DEPDC1B, DESI2, DGKI, DHRSX, DHX32, DHX40, DHX8, DHX9, DIAPH2, DIAPH3, DIPK2A, DIS3L, DISC1, DKK3, DLG5, DLGAP5, DLL1, DMPK, DNA2, DNAH14, DNAH6, DNAJB11, DNAJC10, DNER, DNMBP, DNMT1, DOCK10, DOCK2, DOCK3, DOCK4, DOCK9, DOK5, DOP1B, DPH6, DPP10, DPPA4, DPY19L1, DPYSL2, DPYSL5, DRC8, DSCAM, DSCC1, DSN1, DST, DSTN, DTL, DTWD1, DTX4, DTYMK, DUSP11, DUSP4, DUSP6, DYM, DYNC1I1, DZIP1L, E2F1, E2F3, E2F5, E2F7, EBF2, EBF3, ECM2, ECT2, EDIL3, EDNRB, EEF2K, EFCC1, EFEMP1, EFNB2, EFR3B, EFS, EHMT2, EIF1, EIF1B, EIF3E, ELAPOR2, ELAVL2, ELAVL3, ELK4, ELOVL2, EMC2, EML4, EML5, EMSY, ENO1, ENOSF1, ENPP2, ENTREP2, EPB41L1, EPB41L2, EPB41L3, EPB41L4A, EPHA3, EPHA4, EPHA6, EPHA7, ERAP1, ERBB4, ERCC8, ERI2, ERI3, ERMP1, ERRFI1, ESCO2, ESD, ESPL1, ESR2, ETFA, ETV1, ETV4, ETV5, ETV6, EVA1A, EVC, EVC2, EVI5, EXO1, EXOC4, EXT1, EYA2, EYA4, EZH2, EZR, FABP7, FADS1, FAM110B, FAM13C, FAM167A, FAM169A, FAM227A, FAM3C, FAM50A, FAN1, FANCA, FANCB, FANCD2, FANCD2OS, FANCI, FANCM, FAT1, FAT3, FAXDC2, FBN2, FBXL14, FBXW4, FERMT2, FEZ2, FGD4, FGF12, FGF14, FGF2, FGFR1, FGFR2, FGFR3, FHIT, FHL2, FHOD3, FIGN, FILIP1L, FKBP5, FKBP9, FLNA, FLRT2, FMN1, FMN2, FMNL2, FMNL3, FN1, FNDC5, FNIP2, FOS, FOSB, FOXK1, FOXM1, FOXN3, FOXP2, FOXP4, FREM2, FRMD4A, FRMD4B, FRMD5, FRY, FSIP1, FSTL1, FTH1, FTL, FUT8, FUT9, FYN, FZD3, FZD6, FZD7, GABRB3, GABRG3, GALNT13, GALNT2, GALNT8, GAP43, GARNL3, GAS2, GAS2L3, GDF3, GDPD1, GEN1, GFPT1, GFRA1, GINS1, GJC1, GK5, GLCCI1, GLDC, GLI2, GLI3, GLIPR2, GLIS3, GLRX, GLS, GLYATL2, GMNN, GNAO1, GNB4, GNG12, GNG2, GNG4, GNL1, GOLGA2, GOLGA5, GOLM1, GOPC, GORASP2, GPC3, GPC4, GPC6, GPHN, GPM6A, GPM6B, GPR180, GPR19, GPRC5B, GPT2, GPX8, GRAMD1B, GRB10, GREB1L, GRIA2, GRIA4, GRID2, GRIN2B, GRIP1, GRK3, GRM3, GSTA4, GSTK1, GSTP1, GTSE1, GYS1, H2AZ1, H2AZ2, H4C3, HAUS4, HAUS8, HDDC2, HDLBP, HEATR5A, HELLS, HERC3, HERPUD1, HES1, HES4, HES5, HFM1, HHAT, HIF1A, HIF3A, HIPK2, HIPK3, HJURP, HK2, HM13, HMGA2, HMGB2, HMGB3, HMGN2, HNRNPC, HOXA10, HOXA3, HOXA5, HOXA9, HOXB3, HOXB4, HOXB5, HOXB6, HOXB7, HOXB9, HOXC10, HOXC4, HOXC6, HOXC8, HOXC9, HOXD10, HOXD11, HOXD3, HOXD4, HS3ST1, HS3ST5, HS6ST1, HS6ST2, HSPA5, HSPG2, HYCC1, IARS1, ID2, ID4, IDI1, IDS, IER2, IGDCC3, IGDCC4, IGF2BP1, IGF2BP2, IGF2BP3, IGF2R, IGFBP2, IGFBP5, IGSF6, IGSF9, IL17RD, IL1RAPL1, ILDR2, ILF3, IMMP2L, INCENP, INIP, INPPL1, INSYN2B, INTS1, INTU, INVS, IPMK, IQCB1, IQCK, IQGAP1, IQGAP2, IQSEC1, IRAK1BP1, IRX1, IRX2, IRX5, ITGA2, ITGAV, ITGB1BP1, ITGB5, ITGB8, ITPR2, ITSN1, ITSN2, IVD, JAG1, JAK1, JAKMIP2, JAM2, JAZF1, JTB, KANK1, KAT2B, KAZN, KCNB2, KCNH8, KCNIP1, KCNMA1, KCNMB2, KCNN3, KCNQ2, KCTD13, KCTD16, KCTD7, KDM2B, KDM3A, KDM4C, KDSR, KHDRBS3, KIAA0825, KIAA1958, KIF11, KIF13A, KIF14, KIF15, KIF18A, KIF18B, KIF1B, KIF20B, KIF21A, KIF22, KIF23, KIF24, KIF2C, KIF4A, KIF7, KIFC1, KITLG, KIZ, KLF3, KLF6, KLHL25, KLHL32, KLHL41, KMT2A, KNL1, KNTC1, KPNA2, KREMEN1, L3MBTL4, LAMA1, LAMB1, LAMC1, LAMP2, LAPTM4A, LARGE1, LCORL, LDLR, LEPROTL1, LGALS1, LGR4, LGR5, LHFPL3, LHFPL6, LIFR, LIG1, LIMCH1, LIMD1, LIMD2, LIMS1, LIN28B, LIN52, LIN54, LIN9, LINGO2, LIPA, LIPI, LMAN1, LMNB1, LMO3, LMX1A, LOXL2, LPCAT2, LPIN2, LPP, LRBA, LRIG1, LRMDA, LRP1B, LRP2, LRP4, LRRC1, LRRC17, LRRC28, LRRC39, LRRC3B, LRRC7, LRRC8B, LRRN1, LRRTM3, LRRTM4, LSAMP, LTBP1, LUC7L, LURAP1L, LUZP2, LYRM2, MAGI1, MAGI3, MAGT1, MALRD1, MALT1, MAML2, MAMSTR, MAN1A1, MAN1C1, MAN2A1, MAP2, MAP2K1, MAP2K5, MAP3K4, MAP3K8, MAP4, MAP6, MAP7, MAPK10, MAPK4, MAPKAP1, MAPKAPK2, MAPT, MARK1, MASP1, MATN2, MBP, MCCC2, MCEE, MCF2L2, MCL1, MCM10, MCM3, MCM4, MCM5, MCM6, MCM8, MCTS1, MDGA2, ME1, ME3, MECOM, MED12L, MED27, MEF2C, MEGF10, MEIS1, MEIS2, MELK, MEST, METAP1D, METRN, METTL15, METTL8, MGA, MGAT4C, MGME1, MGMT, MGST1, MIA2, MIB1, MID1, MIDEAS, MIPOL1, MIS18BP1, MKI67, MKLN1, MKRN3, MLLT10, MLLT3, MMAB, MMP16, MMP24OS, MMS22L, MND1, MNS1, MORF4L2, MOXD1, MPHOSPH9, MROH9, MRPS27, MSH5, MSI1, MSI2, MSRB3, MTA3, MTAP, MTCL3, MTERF2, MTF2, MTSS1, MTSS2, MTUS1, MUS81, MYDGF, MYEF2, MYH9, MYL1, MYL11, MYL6B, MYL9, MYO15B, MYO16, MYO18A, MYO1B, MYO1D, MYO1E, MYO3A, MYO5A, MYO5C, MYO6, MYO9A, MYRIP, N4BP2L2, NAA11, NAA16, NAALADL2, NAB1, NADK2, NASP, NAV2, NBEAL1, NCALD, NCAPD2, NCAPD3, NCAPG, NCAPG2, NCAPH, NCKAP5, NCOA1, NCOA3, NCOA7, NCOR2, NDC1, NDC80, NDNF, NDRG4, NDST3, NDUFAF2, NECTIN3, NEDD1, NEDD9, NEGR1, NEK6, NELL1, NELL2, NEO1, NES, NET1, NETO2, NEURL1, NEXN, NF1, NFE2L2, NFIB, NFIC, NFKB1, NHSL1, NIBAN1, NIN, NKAIN3, NKD1, NLGN1, NLGN4X, NLGN4Y, NMD3, NME2, NMNAT2, NMU, NNAT, NNT, NOC3L, NOD1, NOL10, NOPCHAP1, NOS1AP, NOSTRIN, NOTCH1, NOTCH2, NOTCH3, NOVA1, NPAS3, NPHS1, NQO2, NR2F1, NR4A1, NR4A3, NR6A1, NRBP2, NRCAM, NREP, NRG1, NRG3, NRIP1, NRXN1, NRXN3, NSD2, NSMCE4A, NSRP1, NSUN7, NT5C2, NTN1, NTN4, NTNG1, NTRK2, NTRK3, NUAK2, NUCB2, NUDT4, NUF2, NUFIP2, NUMB, NUP205, NUP210L, NUP35, NUSAP1, OCA2, ODAD2, OMD, OPHN1, OPRK1, ORC6, OSBPL10, OSTC, OTULINL, OVOL2, P2RY12, P2RY14, P4HA1, P4HA2, P4HB, PABPC1, PAK3, PALLD, PALS2, PARD3B, PARD6G, PARPBP, PARVA, PATJ, PAWR, PAX3, PAX6, PAX7, PBK, PBX1, PBX3, PCBD2, PCDH11X, PCDH11Y, PCDH15, PCDH19, PCDH7, PCDH9, PCLAF, PCSK5, PCYT1B, PDE10A, PDE1A, PDE3A, PDE3B, PDE4B, PDE9A, PDK1, PDK3, PDLIM3, PDLIM7, PDZD2, PELI2, PER2, PER3, PEX2, PFDN1, PFKFB4, PGCKA1, PGM1, PGM3, PHACTR1, PHF21B, PHF6, PHGDH, PHIP, PHLDB1, PHLPP1, PHYHIPL, PIAS2, PIGK, PIK3C2B, PIK3CB, PIK3R1, PIP5K1B, PIR, PITPNC1, PITRM1, PITX2, PKD2, PKDCC, PKIB, PKN3, PLA2G12A, PLAG1, PLCB4, PLCH1, PLCL2, PLEKHA2, PLEKHA5, PLEKHA6, PLEKHA7, PLEKHA8, PLEKHG1, PLEKHG4B, PLEKHH1, PLEKHH2, PLK2, PLK4, PLOD2, PLPP1, PLPP3, PLSCR4, PLXNA2, PLXNB1, PLXNC1, PMM2, PNPLA3, PNRC1, POFUT3, POLA1, POLA2, POLD3, POLE2, POLQ, POLR3B, POLR3D, PON2, POU2F1, POU3F2, POU3F3, POU6F2, PPARA, PPARD, PPARGC1A, PPIB, PPM1E, PPM1L, PPP2R5A, PPP3CA, PPP4R1, PRAG1, PRC1, PRCP, PRDM16, PRDM5, PRDM8, PRDX4, PRDX6, PREX1, PREX2, PRICKLE1, PRICKLE2, PRIM1, PRIM2, PRKAA2, PRKAG2, PRKAR2A, PRKAR2B, PRKCA, PRKCE, PRKCH, PRKD1, PRKDC, PRKG1, PROCR, PROM1, PRORP, PROX1, PRPSAP1, PRR11, PRR3, PRRC1, PRSS23, PRTG, PSMG4, PTAR1, PTBP2, PTCH1, PTCHD4, PTEN, PTGIS, PTN, PTP4A2, PTPDC1, PTPN13, PTPN14, PTPRA, PTPRG, PTPRK, PTPRM, PTPRN2, PTPRO, PTPRS, PTPRZ1, PTTG1IP, PURA, QKI, QPRT, RAB11A, RAB31, RAB38, RAB39A, RAB3C, RAB3IP, RAB8B, RABEPK, RABGAP1L, RACGAP1, RAD1, RAD51AP1, RAD54B, RAI14, RALYL, RANBP17, RANBP3L, RAPGEF2, RAPGEF5, RARB, RARRES1, RASAL2, RASGRF2, RASSF3, RASSF8, RBBP8, RBCK1, RBFOX2, RBL1, RBM20, RBM24, RBMS2, RBPMS, RCBTB2, RCN1, RCOR1, RDX, RERE, REV3L, REXO2, RFC3, RFC4, RFTN2, RFX2, RFX3, RFX4, RGMA, RGS20, RGS3, RGS6, RHBDD1, RHBDL3, RHCG, RHOBTB3, RHPN2, RIC1, RIF1, RILPL1, RIMS1, RIN2, RING1, RIPK1, RIPOR2, RMDN2, RND3, RNF13, RNF130, RNF150, RNF175, RNF182, RNFT2, RNLS, ROBO1, ROBO2, ROR1, ROR2, RORA, RPL22L1, RPL36AL, RPL9, RPRD2, RPS6KA2, RRM1, RRM2, RSPO3, RSRC1, RTKN2, RTL8C, RTTN, RUNX1T1, RYR2, SALL1, SALL2, SALL3, SALL4, SAMD4A, SAR1A, SASH1, SASS6, SATB1, SATB2, SAXO1, SC5D, SCARB1, SCFD2, SCML1, SCN8A, SCUBE2, SDC2, SDCBP, SDCCAG8, SDK1, SDK2, SEC11C, SEC13, SEC22B, SEC31A, SEC61A1, SEC61B, SEL1L, SELENOF, SEMA3D, SEMA5A, SEMA5B, SEMA6D, SEPTIN6, SEPTIN9, SERF2, SERINC5, SERPINH1, SERPINI1, SESN3, SEZ6L, SFI1, SFMBT1, SFRP4, SFT2D2, SGK3, SGO1, SGO2, SH3BGRL, SH3BP2, SH3BP4, SH3BP5, SH3D19, SHC1, SHC2, SHC3, SHCBP1, SHISA6, SHISA9, SHLD2, SHQ1, SHROOM2, SHROOM3, SHROOM4, SIL1, SIM1, SINHCAF, SIPA1L1, SIPA1L2, SKA2, SKAP2, SKI, SKIDA1, SKIL, SKP2, SLAIN1, SLC12A2, SLC16A1, SLC16A7, SLC16A9, SLC17A5, SLC1A2, SLC1A3, SLC20A2, SLC22A23, SLC24A3, SLC25A13, SLC25A21, SLC25A26, SLC25A33, SLC25A37, SLC27A1, SLC2A1, SLC2A13, SLC2A3, SLC35B3, SLC35D1, SLC35D4, SLC35F1, SLC35F3, SLC35G2, SLC36A4, SLC38A4, SLC38A6, SLC39A11, SLC41A2, SLC44A1, SLC44A5, SLC4A4, SLC4A8, SLC60A2, SLC6A1, SLC7A3, SLC8A1, SLC9A6, SLCO3A1, SLCO5A1, SLF1, SLF2, SLIT1, SLIT3, SMAD1, SMAD2, SMAD5, SMAD6, SMARCD3, SMC1A, SMC2, SMC3, SMC4, SMIM8, SMOC1, SMS, SMYD2, SNCAIP, SND1, SNED1, SNRPN, SNTB2, SNX24, SNX25, SNX32, SNX5, SOBP, SORBS2, SORCS1, SOX11, SOX13, SOX2, SOX5, SOX6, SOX9, SP1, SPAG16, SPAG5, SPAG9, SPARCL1, SPART, SPATA13, SPC24, SPC25, SPECC1, SPEN, SPICE1, SPINK5, SPIRE1, SPOCK1, SPOCK3, SPON1, SPRED1, SPRY1, SPRY2, SPSB4, SPTBN1, SPTY2D1, SQSTM1, SREBF1, SRF, SRGAP2, SRGAP2B, SRGAP3, SRRM2, SRSF11, SS18, SSBP3, SSR3, ST3GAL5, ST3GAL6, ST6GAL1, ST6GALNAC5, ST8SIA1, ST8SIA2, ST8SIA4, STAC3, STAG2, STAMBPL1, STARD4, STAT2, STC2, STIL, STIM1, STK10, STK3, STK32B, STK33, STMN2, STOX2, STRBP, STRIP2, STT3B, STX12, STXBP1, STXBP3, STXBP5L, SUCLG2, SUGCT, SULF1, SUMF1, SUSD6, SVEP1, SYN3, SYNE2, SYNJ2, SYT1, SYT11, SYT17, TACC2, TACC3, TACR1, TAF15, TAFA2, TAGLN, TAGLN3, TARBP1, TARS1, TASOR2, TBC1D1, TBC1D23, TBC1D2B, TBC1D4, TBC1D8, TBC1D9, TBCA, TBL1Y, TCEA1, TCF25, TCF4, TCF7L2, TDRD3, TEAD1, TEAD3, TENM2, TENM3, TENT4A, TERF2IP, TES, TEX9, TFG, TGFB3, THBS3, THSD4, TIAM1, TIMELESS, TJP2, TLE4, TLL2, TLN2, TMA16, TMCC3, TMED10, TMED3, TMED5, TMEFF1, TMEFF2, TMEM117, TMEM120B, TMEM123, TMEM131L, TMEM132B, TMEM132D, TMEM135, TMEM167A, TMEM178A, TMEM182, TMEM196, TMEM243, TMEM263, TMEM267, TMEM39A, TMEM47, TMEM50B, TMEM64, TMEM67, TMEM87B, TMPO, TMTC1, TMTC3, TNIP1, TNNC2, TNNT1, TNRC18, TONSL, TOP2A, TOR1AIP1, TOR1AIP2, TOX, TOX3, TP53BP2, TP53I11, TPK1, TPM2, TPST2, TPT1, TPX2, TRAF3IP2, TRAF5, TRAM2, TRDMT1, TRDN, TRIM13, TRIM2, TRIM24, TRIM56, TRIM59, TRIM71, TRIM9, TRMT11, TRMT9B, TRPC4, TRPM3, TRPM7, TSBP1, TSC22D2, TSGA10, TSHZ1, TSPAN11, TSPAN18, TSPAN2, TSPAN5, TSPYL2, TTC21B, TTC23, TTC23L, TTC3, TTC39B, TTK, TTLL7, TTYH1, TTYH2, TUBA1A, TUBA1B, TUBB2B, TUBGCP3, TULP3, TUNAR, TXNDC15, TXNDC16, TYMS, UBASH3B, UBE2E2, UBL3, UFL1, UFM1, UGP2, UHRF1, UNC5B, UNC5C, UNC80, URB1, USO1, USP13, USP28, USP44, USP45, USP53, USP54, USP6NL, UTP20, VANGL2, VAT1L, VCL, VEPH1, VGLL3, VGLL4, VIM, VMP1, VPS37B, VRK1, VRK2, VWA3B, VWCE, WARS1, WARS2, WDHD1, WDR1, WDR17, WDR41, WDR49, WDR54, WDR62, WDR76, WDR90, WDSUB1, WEE1, WIPI1, WLS, WNK3, WNT3, WNT3A, WNT7A, WNT7B, WRNIP1, WSCD1, WWC1, WWOX, XIAP, XPNPEP3, XPO1, XPOT, XPR1, XRCC2, XRCC3, XXYLT1, YES1, ZBTB1, ZBTB16, ZBTB18, ZBTB20, ZCCHC9, ZCWPW2, ZDBF2, ZDHHC9, ZEB1, ZEB2, ZFAND6, ZFHX4, ZFX, ZGRF1, ZHX2, ZIC1, ZIC2, ZIC3, ZIC4, ZMYND8, ZNF106, ZNF219, ZNF25, ZNF302, ZNF367, ZNF385D, ZNF43, ZNF438, ZNF439, ZNF462, ZNF503, ZNF519, ZNF532, ZNF536, ZNF608, ZNF654, ZNF69, ZNF695, ZNF709, ZNF710, ZNF724, ZNF738, ZNF75D, ZNF783, ZNF804A, ZNF827, ZNF846, ZNF90, ZNF93, ZNRF2, ZNRF3, ZRANB2, ZSWIM5, ZSWIM6

Column: JCSM-13-3106-s001.xlsx-Sheet1-name_10
Caption: and DLK1 and inhibitors of cell cycle (CDKN1C) implicating a satellite‐like cell population (Table **S2**)  Table S2. Enrichment of snSeq clusters  Click here for additional data file
Genes (1863): AACS, AADAT, AASS, ABAT, ABCA10, ABCA9, ABCC4, ABCC5, ABHD17C, ABHD3, ACACA, ACBD3, ACOT9, ACRV1, ACSBG1, ACSL4, ACSS3, ACTA2, ACTG1, ACTN1, ACVR1, ACVR2B, ACYP2, ADAM23, ADAM9, ADAMTS19, ADAMTS20, ADAMTS3, ADAMTS5, ADAMTS6, ADAMTS9, ADARB1, ADARB2, ADCY1, ADCY2, ADCY8, ADCY9, ADD3, ADGRB3, ADGRG2, ADGRV1, ADH4, ADH5, ADIPOR2, AEBP2, AFDN, AFF1, AFF3, AGAP1, AGL, AGO1, AGPAT4, AGTPBP1, AHCYL2, AHDC1, AIF1L, AIM2, AIMP1, AKAP12, AKAP17A, AKAP19, AKAP7, AKNA, AKNAD1, AKT3, ALDH18A1, ALDH1A2, ALDH1L2, ALG13, ALK, ALPK3, AMOTL1, ANGPT2, ANGPTL1, ANK3, ANKDD1A, ANKRD36C, ANKRD6, ANKS1A, ANKS1B, ANLN, ANO5, ANOS1, ANP32A, ANP32B, ANP32E, ANTXR1, ANXA2, ANXA4, ANXA5, ANXA6, AP1S2, APBA2, APCDD1, APOBEC4, APOLD1, APP, ARCN1, ARF1, ARF4, ARFGAP1, ARFGAP3, ARHGAP11A, ARHGAP26, ARHGAP28, ARHGAP31, ARHGAP32, ARHGAP33, ARHGAP42, ARHGEF10, ARHGEF17, ARHGEF2, ARHGEF26, ARHGEF4, ARHGEF9, ARID3B, ARID5B, ARL4A, ARL4C, ARMCX3, ARNT2, ARSJ, ARVCF, ASAP1, ASAP2, ASAP3, ASB18, ASCC3, ASPM, ASPN, ASRGL1, ASTN1, ASXL3, ATAD2, ATAD5, ATE1, ATF4, ATF7IP2, ATG7, ATOSA, ATP10B, ATP1B1, ATP2A1, ATP2A2, ATP8B1, ATP8B2, ATRNL1, AURKB, AVIL, AXL, B2M, B3GLCT, B4GALT6, BAALC, BACH2, BAG2, BAHCC1, BAIAP2, BAIAP3, BARD1, BAZ1A, BBOF1, BBS9, BBX, BCAP29, BCAS3, BCKDHB, BCL11A, BCL2, BCOR, BDH2, BEND7, BET1, BLCAP, BLM, BMP2K, BMP7, BMPER, BMPR1B, BNC2, BOC, BRCA1, BRCA2, BRD7, BRINP3, BRIP1, BRSK2, BTBD3, BUB1, BUB1B, BZW2, C12orf75, C14orf39, C18orf54, C1orf54, C21orf58, C3orf70, C6orf118, C6orf62, CA2, CA8, CACHD1, CACNA1A, CACNA1D, CACNB2, CACNB4, CACNG4, CACNG7, CADM1, CADM2, CADPS2, CALCOCO1, CALN1, CALU, CAMK2D, CAMK4, CANX, CAPN2, CARMIL1, CBFB, CBX4, CBX5, CCBE1, CCDC102B, CCDC138, CCDC146, CCDC150, CCDC171, CCDC40, CCDC80, CCDC88C, CCN2, CCNB1, CCNB1IP1, CCND1, CCNJL, CCNL1, CCNL2, CCPG1, CCSER1, CD164, CD24, CD302, CD46, CD63, CD99, CDC14A, CDC14B, CDC25C, CDC42EP3, CDC45, CDC6, CDC7, CDCA2, CDCA4, CDCA7, CDH10, CDH11, CDH15, CDH2, CDH20, CDH23, CDH4, CDH6, CDK1, CDK14, CDK6, CDKN1C, CDON, CDR2, CDRT4, CDYL, CELF4, CELSR1, CEMIP, CEMIP2, CENPE, CENPF, CENPH, CENPI, CENPK, CENPN, CENPU, CENPV, CEP126, CEP128, CEP135, CEP152, CEP43, CEP78, CFAP210, CFAP44, CFAP91, CFAP92, CFAP95, CFL2, CFLAR, CHAF1A, CHD2, CHD3, CHD7, CHEK1, CHKA, CHL1, CHN1, CHODL, CHP1, CHRNG, CHSY1, CHTF18, CIP2A, CIT, CKAP2, CKB, CLASP2, CLBA1, CLCN5, CLEC2D, CLIC4, CLINT1, CLMN, CLSPN, CLSTN1, CLTCL1, CLYBL, CMSS1, CMTM7, CNIH3, CNKSR2, CNN2, CNN3, CNTFR, CNTN6, CNTNAP3, CNTNAP3B, COG5, COL18A1, COL21A1, COL23A1, COL25A1, COL26A1, COL4A1, COL4A6, COLGALT2, COLQ, COPA, COPB2, COPG1, COQ10B, CORO1C, CORO2B, COTL1, CPEB3, CPNE2, CPNE8, CPSF1, CPT1A, CPVL, CRB1, CRB2, CRIM1, CRISPLD1, CRLS1, CROCC, CRTC3, CRY1, CRYBG3, CRYL1, CSAD, CSE1L, CSMD1, CSRNP2, CSRNP3, CSRP2, CSTPP1, CTBP2, CTDSP2, CTHRC1, CTIF, CTNNA1, CTNNA3, CTNND2, CUEDC1, CUX1, CUX2, CXADR, CXXC4, CYP27C1, CYP7B1, CYRIB, CYTH3, CYYR1, D2HGDH, DAB2, DACH1, DACH2, DAD1, DAP, DAPK3, DARS1, DBF4, DCAF6, DCBLD2, DCC, DCLK2, DCLRE1C, DDAH1, DDB2, DDR1, DDX10, DDX11, DDX17, DDX21, DECR1, DEK, DENND2B, DENND4A, DENND5B, DEPDC1, DEPDC1B, DESI2, DGKI, DHRSX, DHX32, DHX40, DHX8, DHX9, DIAPH2, DIAPH3, DIPK2A, DIS3L, DISC1, DKK3, DLG5, DLGAP5, DLL1, DMPK, DNA2, DNAH14, DNAH6, DNAJB11, DNAJC10, DNER, DNMBP, DNMT1, DOCK10, DOCK2, DOCK3, DOCK4, DOCK9, DOK5, DOP1B, DPH6, DPP10, DPPA4, DPY19L1, DPYSL2, DPYSL5, DRC8, DSCAM, DSCC1, DSN1, DST, DSTN, DTL, DTWD1, DTX4, DTYMK, DUSP11, DUSP4, DUSP6, DYM, DYNC1I1, DZIP1L, E2F1, E2F3, E2F5, E2F7, EBF2, EBF3, ECM2, ECT2, EDIL3, EDNRB, EEF2K, EFCC1, EFEMP1, EFNB2, EFR3B, EFS, EHMT2, EIF1, EIF1B, EIF3E, ELAPOR2, ELAVL2, ELAVL3, ELK4, ELOVL2, EMC2, EML4, EML5, EMSY, ENO1, ENOSF1, ENPP2, ENTREP2, EPB41L1, EPB41L2, EPB41L3, EPB41L4A, EPHA3, EPHA4, EPHA6, EPHA7, ERAP1, ERBB4, ERCC8, ERI2, ERI3, ERMP1, ERRFI1, ESCO2, ESD, ESPL1, ESR2, ETFA, ETV1, ETV4, ETV5, ETV6, EVA1A, EVC, EVC2, EVI5, EXO1, EXOC4, EXT1, EYA2, EYA4, EZH2, EZR, FABP7, FADS1, FAM110B, FAM13C, FAM167A, FAM169A, FAM227A, FAM3C, FAM50A, FAN1, FANCA, FANCB, FANCD2, FANCD2OS, FANCI, FANCM, FAT1, FAT3, FAXDC2, FBN2, FBXL14, FBXW4, FERMT2, FEZ2, FGD4, FGF12, FGF14, FGF2, FGFR1, FGFR2, FGFR3, FHIT, FHL2, FHOD3, FIGN, FILIP1L, FKBP5, FKBP9, FLNA, FLRT2, FMN1, FMN2, FMNL2, FMNL3, FN1, FNDC5, FNIP2, FOS, FOSB, FOXK1, FOXM1, FOXN3, FOXP2, FOXP4, FREM2, FRMD4A, FRMD4B, FRMD5, FRY, FSIP1, FSTL1, FTH1, FTL, FUT8, FUT9, FYN, FZD3, FZD6, FZD7, GABRB3, GABRG3, GALNT13, GALNT2, GALNT8, GAP43, GARNL3, GAS2, GAS2L3, GDF3, GDPD1, GEN1, GFPT1, GFRA1, GINS1, GJC1, GK5, GLCCI1, GLDC, GLI2, GLI3, GLIPR2, GLIS3, GLRX, GLS, GLYATL2, GMNN, GNAO1, GNB4, GNG12, GNG2, GNG4, GNL1, GOLGA2, GOLGA5, GOLM1, GOPC, GORASP2, GPC3, GPC4, GPC6, GPHN, GPM6A, GPM6B, GPR180, GPR19, GPRC5B, GPT2, GPX8, GRAMD1B, GRB10, GREB1L, GRIA2, GRIA4, GRID2, GRIN2B, GRIP1, GRK3, GRM3, GSTA4, GSTK1, GSTP1, GTSE1, GYS1, H2AZ1, H2AZ2, H4C3, HAUS4, HAUS8, HDDC2, HDLBP, HEATR5A, HELLS, HERC3, HERPUD1, HES1, HES4, HES5, HFM1, HHAT, HIF1A, HIF3A, HIPK2, HIPK3, HJURP, HK2, HM13, HMGA2, HMGB2, HMGB3, HMGN2, HNRNPC, HOXA10, HOXA3, HOXA5, HOXA9, HOXB3, HOXB4, HOXB5, HOXB6, HOXB7, HOXB9, HOXC10, HOXC4, HOXC6, HOXC8, HOXC9, HOXD10, HOXD11, HOXD3, HOXD4, HS3ST1, HS3ST5, HS6ST1, HS6ST2, HSPA5, HSPG2, HYCC1, IARS1, ID2, ID4, IDI1, IDS, IER2, IGDCC3, IGDCC4, IGF2BP1, IGF2BP2, IGF2BP3, IGF2R, IGFBP2, IGFBP5, IGSF6, IGSF9, IL17RD, IL1RAPL1, ILDR2, ILF3, IMMP2L, INCENP, INIP, INPPL1, INSYN2B, INTS1, INTU, INVS, IPMK, IQCB1, IQCK, IQGAP1, IQGAP2, IQSEC1, IRAK1BP1, IRX1, IRX2, IRX5, ITGA2, ITGAV, ITGB1BP1, ITGB5, ITGB8, ITPR2, ITSN1, ITSN2, IVD, JAG1, JAK1, JAKMIP2, JAM2, JAZF1, JTB, KANK1, KAT2B, KAZN, KCNB2, KCNH8, KCNIP1, KCNMA1, KCNMB2, KCNN3, KCNQ2, KCTD13, KCTD16, KCTD7, KDM2B, KDM3A, KDM4C, KDSR, KHDRBS3, KIAA0825, KIAA1958, KIF11, KIF13A, KIF14, KIF15, KIF18A, KIF18B, KIF1B, KIF20B, KIF21A, KIF22, KIF23, KIF24, KIF2C, KIF4A, KIF7, KIFC1, KITLG, KIZ, KLF3, KLF6, KLHL25, KLHL32, KLHL41, KMT2A, KNL1, KNTC1, KPNA2, KREMEN1, L3MBTL4, LAMA1, LAMB1, LAMC1, LAMP2, LAPTM4A, LARGE1, LCORL, LDLR, LEPROTL1, LGALS1, LGR4, LGR5, LHFPL3, LHFPL6, LIFR, LIG1, LIMCH1, LIMD1, LIMD2, LIMS1, LIN28B, LIN52, LIN54, LIN9, LINGO2, LIPA, LIPI, LMAN1, LMNB1, LMO3, LMX1A, LOXL2, LPCAT2, LPIN2, LPP, LRBA, LRIG1, LRMDA, LRP1B, LRP2, LRP4, LRRC1, LRRC17, LRRC28, LRRC39, LRRC3B, LRRC7, LRRC8B, LRRN1, LRRTM3, LRRTM4, LSAMP, LTBP1, LUC7L, LURAP1L, LUZP2, LYRM2, MAGI1, MAGI3, MAGT1, MALRD1, MALT1, MAML2, MAMSTR, MAN1A1, MAN1C1, MAN2A1, MAP2, MAP2K1, MAP2K5, MAP3K4, MAP3K8, MAP4, MAP6, MAP7, MAPK10, MAPK4, MAPKAP1, MAPKAPK2, MAPT, MARK1, MASP1, MATN2, MBP, MCCC2, MCEE, MCF2L2, MCL1, MCM10, MCM3, MCM4, MCM5, MCM6, MCM8, MCTS1, MDGA2, ME1, ME3, MECOM, MED12L, MED27, MEF2C, MEGF10, MEIS1, MEIS2, MELK, MEST, METAP1D, METRN, METTL15, METTL8, MGA, MGAT4C, MGME1, MGMT, MGST1, MIA2, MIB1, MID1, MIDEAS, MIPOL1, MIS18BP1, MKI67, MKLN1, MKRN3, MLLT10, MLLT3, MMAB, MMP16, MMP24OS, MMS22L, MND1, MNS1, MORF4L2, MOXD1, MPHOSPH9, MROH9, MRPS27, MSH5, MSI1, MSI2, MSRB3, MTA3, MTAP, MTCL3, MTERF2, MTF2, MTSS1, MTSS2, MTUS1, MUS81, MYDGF, MYEF2, MYH9, MYL1, MYL11, MYL6B, MYL9, MYO15B, MYO16, MYO18A, MYO1B, MYO1D, MYO1E, MYO3A, MYO5A, MYO5C, MYO6, MYO9A, MYRIP, N4BP2L2, NAA11, NAA16, NAALADL2, NAB1, NADK2, NASP, NAV2, NBEAL1, NCALD, NCAPD2, NCAPD3, NCAPG, NCAPG2, NCAPH, NCKAP5, NCOA1, NCOA3, NCOA7, NCOR2, NDC1, NDC80, NDNF, NDRG4, NDST3, NDUFAF2, NECTIN3, NEDD1, NEDD9, NEGR1, NEK6, NELL1, NELL2, NEO1, NES, NET1, NETO2, NEURL1, NEXN, NF1, NFE2L2, NFIB, NFIC, NFKB1, NHSL1, NIBAN1, NIN, NKAIN3, NKD1, NLGN1, NLGN4X, NLGN4Y, NMD3, NME2, NMNAT2, NMU, NNAT, NNT, NOC3L, NOD1, NOL10, NOPCHAP1, NOS1AP, NOSTRIN, NOTCH1, NOTCH2, NOTCH3, NOVA1, NPAS3, NPEPL1, NPHS1, NQO2, NR2F1, NR4A1, NR4A3, NR6A1, NRBP2, NRCAM, NREP, NRG1, NRG3, NRIP1, NRXN1, NRXN3, NSD2, NSMCE4A, NSRP1, NSUN7, NT5C2, NTN1, NTN4, NTNG1, NTRK2, NTRK3, NUAK2, NUCB2, NUDT4, NUF2, NUFIP2, NUMB, NUP205, NUP210L, NUP35, NUSAP1, OCA2, ODAD2, OMD, OPHN1, OPRK1, ORC6, OSBPL10, OSTC, OTULINL, OVOL2, P2RY12, P2RY14, P4HA1, P4HA2, P4HB, PABPC1, PAK3, PALLD, PARD3B, PARD6G, PARPBP, PARVA, PATJ, PAWR, PAX3, PAX6, PAX7, PBK, PBX1, PBX3, PCBD2, PCDH11X, PCDH11Y, PCDH15, PCDH19, PCDH7, PCDH9, PCLAF, PCSK5, PCYT1B, PDE10A, PDE1A, PDE3A, PDE3B, PDE4B, PDE9A, PDK1, PDK3, PDLIM3, PDLIM7, PDZD2, PELI2, PER2, PER3, PEX2, PFDN1, PFKFB4, PGCKA1, PGM1, PGM3, PHACTR1, PHF21B, PHF6, PHGDH, PHIP, PHLDB1, PHLPP1, PHYHIPL, PIAS2, PIGK, PIK3C2B, PIK3CB, PIK3R1, PIP5K1B, PIR, PITPNC1, PITRM1, PITX2, PKD2, PKDCC, PKIB, PKN3, PLA2G12A, PLAG1, PLCB4, PLCH1, PLCL2, PLEKHA2, PLEKHA5, PLEKHA6, PLEKHA7, PLEKHA8, PLEKHG1, PLEKHG4B, PLEKHH1, PLEKHH2, PLK2, PLK4, PLOD2, PLPP1, PLPP3, PLSCR4, PLXNA2, PLXNB1, PLXNC1, PMM2, PNPLA3, PNRC1, POFUT3, POLA1, POLA2, POLD3, POLE2, POLQ, POLR3B, POLR3D, PON2, POU2F1, POU3F2, POU3F3, POU6F2, PPARA, PPARD, PPARGC1A, PPIB, PPM1E, PPM1L, PPP2R5A, PPP3CA, PPP4R1, PRAG1, PRC1, PRCP, PRDM16, PRDM5, PRDM8, PRDX4, PRDX6, PREX1, PREX2, PRICKLE1, PRICKLE2, PRIM1, PRIM2, PRKAA2, PRKAG2, PRKAR2A, PRKAR2B, PRKCA, PRKCE, PRKCH, PRKD1, PRKDC, PRKG1, PROCR, PROM1, PRORP, PROX1, PRPSAP1, PRR11, PRR3, PRRC1, PRSS23, PRTG, PSMG4, PTAR1, PTBP2, PTCH1, PTCHD4, PTEN, PTGIS, PTN, PTP4A2, PTPDC1, PTPN13, PTPN14, PTPRA, PTPRG, PTPRK, PTPRM, PTPRN2, PTPRO, PTPRS, PTPRZ1, PTTG1IP, PURA, QKI, QPRT, RAB11A, RAB31, RAB38, RAB39A, RAB3C, RAB3IP, RAB8B, RABEPK, RABGAP1L, RACGAP1, RAD1, RAD51AP1, RAD54B, RAI14, RALYL, RANBP17, RANBP3L, RAPGEF2, RAPGEF5, RARB, RARRES1, RASAL2, RASGRF2, RASSF3, RASSF8, RBBP8, RBCK1, RBFOX2, RBL1, RBM20, RBM24, RBMS2, RBPMS, RCBTB2, RCN1, RCOR1, RDX, RERE, REV3L, REXO2, RFC3, RFC4, RFTN2, RFX2, RFX3, RFX4, RGMA, RGS20, RGS3, RGS6, RHBDD1, RHBDL3, RHCG, RHOBTB3, RHPN2, RIC1, RIF1, RILPL1, RIMS1, RIN2, RING1, RIPK1, RIPOR2, RMDN2, RND3, RNF13, RNF130, RNF150, RNF175, RNF182, RNFT2, RNLS, ROBO1, ROBO2, ROR1, ROR2, RORA, RPL22L1, RPL36AL, RPL9, RPRD2, RPS6KA2, RRM1, RRM2, RSPO3, RSRC1, RTKN2, RTL8C, RTTN, RUNX1T1, RYR2, SALL1, SALL2, SALL3, SALL4, SAMD4A, SAR1A, SASH1, SASS6, SATB1, SATB2, SAXO1, SC5D, SCARB1, SCFD2, SCML1, SCN8A, SCUBE2, SDC2, SDCBP, SDCCAG8, SDK1, SDK2, SEC11C, SEC13, SEC22B, SEC31A, SEC61A1, SEC61B, SEL1L, SELENOF, SEMA3D, SEMA5A, SEMA5B, SEMA6D, SEPTIN6, SEPTIN9, SERF2, SERINC5, SERPINH1, SERPINI1, SESN3, SEZ6L, SFI1, SFMBT1, SFRP4, SFT2D2, SGK3, SGO1, SGO2, SH3BGRL, SH3BP2, SH3BP4, SH3BP5, SH3D19, SHC1, SHC2, SHC3, SHCBP1, SHISA6, SHISA9, SHLD2, SHQ1, SHROOM2, SHROOM3, SHROOM4, SIL1, SIM1, SINHCAF, SIPA1L1, SIPA1L2, SKA2, SKAP2, SKI, SKIDA1, SKIL, SKP2, SLAIN1, SLC12A2, SLC16A1, SLC16A7, SLC16A9, SLC17A5, SLC1A2, SLC1A3, SLC20A2, SLC22A23, SLC24A3, SLC25A13, SLC25A21, SLC25A26, SLC25A33, SLC25A37, SLC27A1, SLC2A1, SLC2A13, SLC2A3, SLC35B3, SLC35D1, SLC35D4, SLC35F1, SLC35F3, SLC35G2, SLC36A4, SLC38A4, SLC38A6, SLC39A11, SLC41A2, SLC44A1, SLC44A5, SLC4A4, SLC4A8, SLC60A2, SLC6A1, SLC7A3, SLC8A1, SLC9A6, SLCO3A1, SLCO5A1, SLF1, SLF2, SLIT1, SLIT3, SMAD1, SMAD2, SMAD5, SMAD6, SMARCD3, SMC1A, SMC2, SMC3, SMC4, SMIM8, SMOC1, SMS, SMYD2, SNCAIP, SND1, SNED1, SNRPN, SNTB2, SNX24, SNX25, SNX32, SNX5, SOBP, SORBS2, SORCS1, SOX11, SOX13, SOX2, SOX5, SOX6, SOX9, SP1, SPAG16, SPAG5, SPAG9, SPARCL1, SPART, SPATA13, SPC24, SPC25, SPECC1, SPEN, SPICE1, SPINK5, SPIRE1, SPOCK1, SPOCK3, SPON1, SPRED1, SPRY1, SPRY2, SPSB4, SPTBN1, SPTY2D1, SQSTM1, SREBF1, SRF, SRGAP2, SRGAP2B, SRGAP3, SRRM2, SRSF11, SS18, SSBP3, SSR3, ST3GAL5, ST3GAL6, ST6GAL1, ST6GALNAC5, ST8SIA1, ST8SIA2, ST8SIA4, STAC3, STAG2, STAMBPL1, STARD4, STAT2, STC2, STIL, STIM1, STK10, STK3, STK32B, STK33, STMN2, STOX2, STRBP, STRIP2, STT3B, STX12, STXBP1, STXBP3, STXBP5L, SUCLG2, SUGCT, SULF1, SUMF1, SUSD6, SVEP1, SYN3, SYNE2, SYNJ2, SYT1, SYT11, SYT17, TACC2, TACC3, TACR1, TAF15, TAFA2, TAGLN, TAGLN3, TARBP1, TARS1, TASOR2, TBC1D1, TBC1D23, TBC1D2B, TBC1D4, TBC1D8, TBC1D9, TBCA, TBL1Y, TCEA1, TCF25, TCF4, TCF7L2, TDRD3, TEAD1, TEAD3, TENM2, TENM3, TENT4A, TERF2IP, TES, TEX9, TFG, TGFB3, THBS3, THSD4, TIAM1, TIMELESS, TJP2, TLE4, TLL2, TLN2, TMA16, TMCC3, TMED10, TMED3, TMED5, TMEFF1, TMEFF2, TMEM117, TMEM120B, TMEM123, TMEM131L, TMEM132B, TMEM132D, TMEM135, TMEM167A, TMEM178A, TMEM182, TMEM196, TMEM243, TMEM263, TMEM267, TMEM39A, TMEM47, TMEM50B, TMEM64, TMEM67, TMEM87B, TMPO, TMTC1, TMTC3, TNIP1, TNNC2, TNNT1, TNRC18, TONSL, TOP2A, TOR1AIP1, TOR1AIP2, TOX, TOX3, TP53BP2, TP53I11, TPK1, TPM2, TPST2, TPT1, TPX2, TRAF3IP2, TRAF5, TRAM2, TRDMT1, TRDN, TRIM13, TRIM2, TRIM24, TRIM56, TRIM59, TRIM71, TRIM9, TRMT11, TRMT9B, TRPC4, TRPM3, TRPM7, TSBP1, TSC22D2, TSGA10, TSHZ1, TSPAN11, TSPAN18, TSPAN2, TSPAN5, TSPYL2, TTC21B, TTC23, TTC23L, TTC3, TTC39B, TTK, TTLL7, TTYH1, TTYH2, TUBA1A, TUBA1B, TUBB2B, TUBGCP3, TULP3, TUNAR, TXNDC15, TXNDC16, TYMS, UBASH3B, UBE2E2, UBL3, UFL1, UFM1, UGP2, UHRF1, UNC5B, UNC5C, UNC80, URB1, USO1, USP13, USP28, USP44, USP45, USP53, USP54, USP6NL, UTP20, VANGL2, VAT1L, VCL, VEPH1, VGLL3, VGLL4, VIM, VMP1, VPS37B, VRK1, VRK2, VWA3B, VWCE, WARS1, WARS2, WDHD1, WDR1, WDR17, WDR41, WDR49, WDR54, WDR62, WDR76, WDR90, WDSUB1, WEE1, WIPI1, WLS, WNK3, WNT3, WNT3A, WNT7A, WNT7B, WRNIP1, WSCD1, WWC1, WWOX, XIAP, XPNPEP3, XPO1, XPOT, XPR1, XRCC2, XRCC3, XXYLT1, YES1, ZBTB1, ZBTB16, ZBTB18, ZBTB20, ZCCHC9, ZCWPW2, ZDBF2, ZDHHC9, ZEB1, ZEB2, ZFAND6, ZFHX4, ZFX, ZGRF1, ZHX2, ZIC1, ZIC2, ZIC3, ZIC4, ZMYND8, ZNF106, ZNF219, ZNF25, ZNF302, ZNF367, ZNF385D, ZNF43, ZNF438, ZNF439, ZNF462, ZNF503, ZNF519, ZNF532, ZNF536, ZNF608, ZNF654, ZNF69, ZNF695, ZNF709, ZNF710, ZNF724, ZNF738, ZNF75D, ZNF783, ZNF804A, ZNF827, ZNF846, ZNF90, ZNF93, ZNRF2, ZNRF3, ZRANB2, ZSWIM5, ZSWIM6
